Source: Rummagene, which extracts columns of genes from supplementary tables. Genes are given as human symbols even where the study used another organism, and not in the table's order.

Genes (26): ACE, CXCR1, CYP19A1, CYP1A1, ESR1, ESR2, F2, HSD11B1, ICAM1, IGFBP3, IL2, MMP1, MMP2, MMP3, MMP8, MMP9, NPC1L1, NR1H4, PPARA, PPARD, PPARG, PTGER2, PTGS1, PTGS2, SELP, TLR4
Column: CBDV-23-e71609-s007.pdf-1-Gene

Genes (20): ACACB, ALDH2, AR, BCHE, CTSG, ESR1, ESR2, FDFT1, FNTA, FNTB, HSD11B1, MMP1, MMP12, MMP3, PPARA, PPARD, PPARG, PTGS1, PTGS2, SELE
Column: CBDV-23-e71609-s005.pdf-0-ACE

Genes (9): FAAH, FABP2, IL6, ITGB2, LTA4H, MAOA, NR3C1, PDE4D, VDR
Column: CBDV-23-e71609-s005.pdf-1-FABP1

Genes (6): ACHE, ADORA1, AKR1B1, ALOX5, NOX4, PTGS2
Column: CBDV-23-e71609-s002.pdf-0-Gene

Genes (5): ADRA2A, ADRA2C, CA9, CD38, TNF
Column: CBDV-23-e71609-s002.pdf-1-IL2

Genes (20): ADORA3, APP, CYP19A1, ECE1, FTO, FYN, GSK3B, HCAR2, HSD11B1, MAPK1, MCL1, MMP1, MMP12, MMP13, MMP3, MMP8, PTGDR2, PTGS1, PTPN1, SLC29A1
Column: CBDV-23-e71609-s002.pdf-4-TERT

Genes (29): ADA, ADAM17, ADORA2A, ALDH2, ALOX15, CA1, CASP1, CASP3, CSNK2A1, CYP1A2, CYP1B1, F3, FABP4, FOLH1, IGF1R, IGFBP3, KDR, MAOA, MIF, MMP14, OGA, PARP1, PPARD, SELE, SELP, SLC6A2, TLR4, TPMT, TTR
Column: CBDV-23-e71609-s002.pdf-5-ABCB1

Genes (29): ACE, ADK, AKT1, ICAM1, INSR, ITGA4, ITGAL, ITGB1, ITGB2, JAK3, MAOB, MET, NOS2, NPC1L1, PDE4D, PGR, PLA2G1B, PPARA, PPARG, PRKCD, PTGER2, PTGES, PTPN2, SELL, SERPINA6, SHBG, SQLE, STAT3, TYMS
Column: CBDV-23-e71609-s002.pdf-6-CASP8

Genes (29): AHCY, ALOX12, CASP7, CDK4, CDK5, CDK5R1, CES2, CFTR, CMA1, COMT, FABP3, FDFT1, FFAR1, G6PD, GPBAR1, HSD11B2, HSD17B1, PTGER3, PTGER4, PTGFR, PTGIR, PTK2B, PTPN11, PTPN22, PYGL, RARA, RARB, RELA, RXRA
Column: CBDV-23-e71609-s002.pdf-7-GAA

Genes (30): ABCG2, ACACB, ACP1, ADORA2B, AR, AVPR2, AXL, BCHE, CDK2, CRHR1, CTNNB1, PREP, PRKCB, PTAFR, PTGER1, REN, RXRB, SCD, SERPINE1, SLC16A1, SRD5A2, SSTR2, TBXAS1, TGFBR1, THRB, TK1, TLR9, TYMP, VCP, VDR
Column: CBDV-23-e71609-s002.pdf-8-CNR1

Genes (30): ABCC1, CTSG, CXCR1, ESRRA, F10, F2, FAAH, FABP1, FABP2, FGF2, FLT3, FLT4, GABRA2, GCGR, GRK6, GSR, HDAC6, HEXB, HMGCR, HSPA1A, HSPA8, HTR2B, IGFBP5, IL6, JAK2, LGALS3, LTA4H, MAPK14, MAPK8, MMP16
Column: CBDV-23-e71609-s002.pdf-9-PLA2G5

Genes (25): CYP17A1, CYP1A1, CYP2C9, CYP3A4, DPP4, DRD4, EPHX2, ERN1, HSP90AA1, MPO, MYLK, NFKB1, NR3C1, OPRM1, PDE1B, PDE4B, PDE7A, PDGFRB, PIK3CA, PIK3CB, PIK3R1, PKN1, PLA2G2A, PLCG1, VEGFA
Column: CBDV-23-e71609-s002.pdf-10-CYP2C19

Genes (16): ACHE, ADORA1, ADORA3, ADRA2A, ADRA2C, CA1, EGFR, ESR1, ESR2, IL2, MMP13, MMP2, MMP9, PTGS2, TERT, TNF
Column: CBDV-23-e71609-s004.pdf-0-ALOX5

Genes (39): ABCB1, ACE, ADA, ADORA2A, AKR1B10, ALDH2, ALOX15, BACE1, CASP1, CYP19A1, CYP1B1, DAO, ECE1, FABP4, FOLH1, FTO, FYN, GSK3B, HCAR2, HSD11B1, ICAM1, IGF1R, IGFBP3, KDM4C, MME, MMP1, MMP12, MMP3, MMP8, PPARA, PPARD, PPARG, PTPN1, SELE, SELL, SELP, SLC6A2, STAT3, TLR4
Column: CBDV-23-e71609-s004.pdf-1-PTGS1

Genes (40): ABCC1, ABCG2, ACACB, ACLY, ACP1, AHCY, ALK, APEX1, AR, AXL, BCHE, CYP2C19, CYP2C9, CYP3A4, DRD4, ELANE, ESRRA, F10, FABP2, FGF1, GSR, HAO1, ITGB1, MPO, MYLK, NFE2L2, NFKB1, PIK3CA, PIK3CB, PIK3CG, PIK3R1, PTK2B, PTPRG, RXRA, RXRB, SCD, TBXAS1, TEK, TOP1, VDR
Column: CBDV-23-e71609-s004.pdf-2-HPSE

Genes (26): ADAM17, ADORA2B, AMPD2, BCL2, CA12, CCND1, COMT, CREBBP, CYP1A1, EPHX2, F2, FBP1, HRAS, KDM4C, KDM5B, LTA4H, MMP7, PRKCE, RELA, REN, THRB, TLR9, TPMT, TRPA1, TUBB1, VEGFA
Column: CBDV-23-e71609-s004.pdf-3-SYK

Genes (5): ABCB1, ACE, FTO, INSR, MIF
Column: CBDV-23-e71609-s001.pdf-31-MAOA

Genes (31): ACHE, ACP1, AKR1B1, AKR1C4, ALDH2, AR, BCHE, CDK4, CNR1, CRHR1, CYP1A2, CYP2C19, CYP2C9, CYP3A4, DRD5, ESRRA, FAAH, FABP2, HSD17B3, ITGB2, LCK, MMP3, OPRM1, PARP1, PDE4D, PIK3CB, PRKCA, RARB, TNKS, UGT2B7, VDR
Column: CBDV-23-e71609-s001.pdf-66-CHRNA7

Paper: PMC13506098
